Source: Rummagene, which extracts columns of genes from supplementary tables. Genes are given as human symbols even where the study used another organism, and not in the table's order.

Genes (11): PIK3CA, NTRK3, PTEN, MAP3K1, FANCM, ATR, JAK2, PALB2, HNF1A, GATA3, TP53
Column: fonc-13-1043244.nxml--Gene
Caption: and tumor mutation burden (TMB) of 21.15 Muts/Mb. The somatic mutations are shown in **Table 1**  List of somatic mutationsPIK3CATP53FANCMPTENPALB2ATRGATA3HNF1AJAK2NTRK3MAP3K1

Paper: PMC10117841
